Source: Rummagene, which extracts columns of genes from supplementary tables. Genes are given as human symbols even where the study used another organism, and not in the table's order.

Genes (5): KLF5, ZBTB38, SLC24A4, GATA3, NFAT5
Column: 41598_2025_Article_34146.nxml-Table_2-Nearest_genes

Genes (24): REEP3, KLF5, TLR10, SLC7A10, PCNX3, PRORP, INCA1, D2HGDH, RTEL1, SLC24A4, GATA3, ZBTB38, EEFSEC, EMSY, STAT5A, PEX14, CCR7, PTRH2, PIBF1, NEGR1, NFAT5, IL33R, SMAD3, COL5A1
Column: 41598_2025_34146_MOESM1_ESM.xlsx-Supplementary_Table_4-Unnamed_10; 41598_2025_34146_MOESM1_ESM.xlsx-Supplementary_Table_6-Unnamed_6

Genes (154): TRAF1, RELA, IGF2BP1, EML4, OVOL1, IL18RAP, LNPEP, REEP3, ACADS, IL18R1, CD46, DDX6, NFKB1, JMJD1C, MPHOSPH9, STAT5A, FLG2, PIBF1, GATA3, CBX1, PHB1, TNFRSF6B, AIFM3, NGFR, GALNT6, LCNL1, TMEM212, AAGAB, CCNL2, SLX4IP, CELA2B, PCNX3, MARK3, CAMK4, SAPCD2, CLTC, IL2RA, GMEB2, KLF5, SPRR2D, ERP44, SCRN2, SGCA, INCA1, GPR15, HOXB2, DIS3, NANS, NQO1, TDRD10, IL33R, PROSER3, D2HGDH, SHE, HOXB3, NRROS, TUBD1, SRP54, NEK3, SPRR1B, ERBB2, STK35, TIPE3, PTRH2, PRR5L, AP5B1, NSUN2, STAT5B, TTLL6, B3GNT8, FOSL1, SATB1, BCKDHA, HOXB6, XPO7, GAL3ST2, WWP2, IL22, PEX14, HOXB1, C15orf61, FBXW2, KCNG3, PGAP3, RNFT1, RTEL1, SLC2A4RG, ARFRP1, COPZ2, RGS14, PPP2R3C, CKB, TEX10, FBXO31, MTRFR, SIPA1, ZNF652, COX7A2L, ZGPAT, STMN3, CRNN, DOT1L, ZBTB38, NFE2L1, TRIM14, SLC35D1, MRPL20, TLR1, KAZALD1, SLC52A1, RORA, SMARCE1, SMAD3, DENND10, COL5A1, EXOSC5, KRT24, PHF19, DMAC2, LMAN2, MIER1, MTA3, ARL6IP4, FAM177A1, MXRA8, CPTP, SLC15A2, IL21R, COL1A1, SLC34A1, SKAP1, IQCH, FOSL2, SPPL3, TLX1, MAP1LC3B, DHX40, RAD50, RUNX3, NFAT5, ENTPD2, GATD1, HEXIM2, EEFSEC, PNMT, NPDC1, INVS, FNDC3B, LRRC43, HELZ2, PSMD5, NOB1, GAB2, N4BP2
Column: 41598_2025_34146_MOESM1_ESM.xlsx-Supplementary_Table_9-Unnamed_1; 41598_2025_34146_MOESM1_ESM.xlsx-Supplementary_Table_9-Unnamed_7

Genes (28): RTEL1, GAL3ST2, AP5B1, TMEM212, IQCH, EEFSEC, PCNX3, CPTP, REEP3, PPP2R3C, FAM177A1, TNFRSF6B, IL33R, SLC52A1, MXRA8, AAGAB, PEX14, SPPL3, HOXB2, ZGPAT, PTRH2, ARFRP1, KLF5, SMAD3, IL18R1, STAT5B, PIBF1, MIER1
Column: 41598_2025_34146_MOESM1_ESM.xlsx-Supplementary_Table_12-Unnamed_8; 41598_2025_34146_MOESM1_ESM.xlsx-Supplementary_Table_12-Unnamed_9

Paper: PMC12855181
